Paper: PMC8171402 (part 1 of 2)
Gene lists read by software from the paper's tables and supplementary files (Rummagene). Names were converted to human gene symbols, whatever the organism studied; row order is not kept.

Column: Data_Sheet_3.xlsx-hAMSCs-Gene
Caption: just 355 up-regulated genes and 389 down-regulated genes in SCLCs (Supplementary Figures 2A,B and **Supplementary Table 2**)  Differentially expressed genes within each cluster of single-cell populations  Click here for additional data file
Genes (1945): HEXA, IFITM1, BPGM, EIF5B, SAR1B, TUFM, LY6E, SLC17A5, HAS2, EDF1, GALK1, CAVIN3, RBMS3, EWSR1, RNF26, KIF20B, CHMP5, MKLN1, SNRPF, TPI1, ATRAID, FOS, SPG21, PTN, LPP, TWSG1, FLNB, PPP1R12A, CDC42BPB, SMS, TGIF1, HELLS, MLLT11, SNRPB, SEMA5A, NDUFA9, SRPX, HNRNPR, CKAP2, NR1D1, PHKG1, GOLGA4, GLRX, CKAP5, PDPN, CDKN3, EPC1, PAPPA, AAK1, CEBPB, S100A13, LDLR, GMNN, RTN4, EDIL3, PFDN2, CD63, CAPZB, PDIA3, AKAP12, MND1, TNFAIP8, CKAP2L, MSC, SUB1, RPS12, GUSB, MAD2L1, COPB2, TMEM160, MRC2, SPCS2, GRINA, TMEM59, THY1, LAP3, LMO7, HSPA1A, SAT1, P3H4, TMPO, EMC2, ACTA2, CDCP1, RPL35, ASAP1, CLTA, LAMC1, SLBP, DNAJC19, SPTBN1, PSME1, APPL1, RWDD1, TGM2, KHDRBS1, GPNMB, TM9SF3, F3, NDN, CEP55, DKK1, PRDX6, TECR, KIF20A, M6PR, AGTRAP, MYADM, HNRNPA3, EZH2, RARS1, APEX1, VMP1, HSPE1, TRIM28, OSTC, LTA4H, SPOCK1, CLK1, ARL6IP1, TUBB6, ACTR3, SMC3, KXD1, YWHAB, DST, IER2, ATF3, CDC42EP2, TPM3, PPIA, APLP2, DAD1, MAN2A1, GOLGA8B, TMSB10, PHF19, FOXN3, CTHRC1, VPS25, PSMB3, GOLM2, CYC1, PHB1, MAP1LC3B, FSTL1, JTB, ADAR, CYB5R3, RAB9A, NOL7, KTN1, FKBP7, TGOLN2, PITX1, GMPS, ENO2, CDKN1A, COL5A1, ATP5PO, DARS1, ZZZ3, DAAM1, SF1, CTNNA1, BCO2, ATP5MC2, SET, PFKFB4, DYNC1H1, TXNIP, YWHAZ, C6orf62, SLX9, RBM17, DEK, TYMS, GADD45A, MIS18A, PRC1, TGFBI, RNH1, VPS29, UFL1, FLNA, SLFN5, CD81, COL5A2, FDFT1, CCNI, NKTR, CXCL2, HLA-A, FKBP9, MKI67, MAFF, ITGAV, COMMD3, C21orf58, UQCRC2, EIF2AK1, HYI, SRM, DENND10, EXOSC8, PTMA, SNRNP70, MPG, PLIN3, SH3BGRL, RPL4, CDK4, GLG1, SKP1, ENO1, ID1, TPM2, CIRBP, RSL1D1, H1-1, C1QBP, BBC3, SEPTIN9, HERPUD1, PPP1CB, ANKRD10, PHB2, TARS1, ATP5F1C, PNRC1, CTTN, HSPA2, SF3B6, COL11A1, IER5, TK1, ATP5IF1, SAT2, BSG, COPE, STOM, POLR2H, MOB4, ZMYM2, POLD3, NADK2, NSD2, TNFRSF21, BAZ1B, CD248, BRCA2, DERL2, GNA11, MSRB2, UBE2C, UBB, PON2, SIRAL2, AMIGO2, TACC3, PSMB2, CYBA, POLR3K, APBB2, LGALS3BP, CENPA, RRM2, RHEB, MAGED2, PSMC3IP, PARK7, RACGAP1, GSTP1, IL11, NUPR1, DDT, USP1, ZP3, SNX6, NCAPD2, PLEC, CENPU, TTC3, TMEM208, IDH3G, CAPNS1, CREB3L1, RHOQ, TYRP1, SSB, MSRB3, CREB3L2, B4GALT2, DNAJB11, DTYMK, SLC22A3, JAK1, MCM6, SRP54, ATP5MF, NMB, DSN1, CCDC59, VGLL3, RHBDD2, PBX1, ATP5F1B, WWC2, DCTN3, SELENOK, GAS6, TTC14, TCEAL9, HM13, DYNLT1, TNFRSF12A, PCLAF, CD99, PFKP, BUB3, CDCA3, TBL1XR1, ATP2B1, AHCYL1, RHOB, GNG11, CDC42, STAU1, EIF3G, PLOD1, UBE2J1, CAVIN1, UFD1, RBM42, ATP5MC1, IGFBP4, CREBRF, DHRS7, SOX4, VCAN, TNFAIP3, NFKBIA, TEAD1, ERH, LTAP1, WLS, SH3PXD2B, GADD45B, RRM1, PSMA7, LDHB, NDC80, BZW1, CDC123, SAP18, FUS, GPRC5C, WIPI1, MESD, TMBIM6, SHISA5, PAM, AURKB, ZWINT, IGFBP3, SLC2A4RG, PAK2, EXOSC9, LUC7L3, TLNRD1, EBNA1BP2, PSMD6, FBN1, GTF2I, POLD2, CD14, SSRP1, TOP1, FGF7, ACTN1, DCTPP1, OLFML3, DNAJC1, LARP1, PGK1, VKORC1, HNRNPA2B1, CSRP2, SPATS2L, ATG101, SNAPC1, HSPA9, TIPRL, KRT8, FAM111A, ANXA2, RCN2, LAYN, CTNNB1, MRPL36, COXFA4L3, SEPTIN6, ISG15, MIS18BP1, PSMC3, SEC61A1, LEPROT, GREM1, CCT3, STC1, TCOF1, TMED10, PPDPF, ADAMTS5, DHFR, CLDN11, RFC4, PIMREG, RHOBTB3, GADD45GIP1, CCT2, ADAMTS6, NDUFS8, PEPD, CAPZA1, NUDT22, ANXA5, MRPL32, ATAD2, ATP6V0B, MEST, MAGOH, NUDC, GXYLT2, CKAP4, RPS4X, KDELR1, ABL2, TMEM106C, GLRX3, H1-3, CCNA2, UBE2L3, BNIP3, FEN1, CCN1, SAE1, CNN2, MRPL16, HMMR, UCHL1, SMIM10L1, CCL2, SLC38A2, POU2F2, CENPW, UBL5, PLAT, RRAS, TUBA1A, SMIM14, EIF1AY, DDAH1, SCP2, FKBP2, ZFP36L1, CDC73, LOX, FBXO22, ALKBH5, VDAC3, RNF181, RPSA, SMC4, NDUFB8, NOTCH2, PTMS, IFIT1, RBBP8, TIMP1, MYH9, MYOCD, COA3, NUCKS1, CXCL8, RPS19, RAB6A, IFITM2, PRNP, ENY2, NASP, NTM, SRP72, BANF1, ADH5, PSMA5, RIF1, TMEM263, CENPN, HNRNPDL, MEA1, TAF1D, ATP6V0D1, PWP1, LUZP1, ZNF358, RPL36AL, NAE1, NDUFB3, RBM3, XPO1, SPCS1, TSC22D3, HMGB1, MXD4, YTHDF2, SMIM3, TPT1, GOLGA2, CBR1, CBX5, PDGFRA, MYL6, RAC1, REEP5, ARF4, PXDN, IL33, IL6, ITGA5, MRPL15, MMP1, ID3, ARPC2, OTUD1, TRIM44, GHITM, GJA1, FOSL2, NFIC, MCM3, HMGA2, CSRP1, PTGES, NDUFS3, PHIP, RPL22L1, WWTR1, SRSF2, ADM, UBE2T, KDM4B, IFI27, NDUFS5, TENT4A, YY1, PRRX1, PBK, ILF2, MRPS6, TEX30, PSENEN, EMP2, DHRS3, TXNL4A, CCNB2, TKT, PRDX1, HNRNPAB, CTSL, EIF3K, ZFHX3, NDUFV2, NBPF19, PTPN14, CENPX, H2AC6, GPAA1, PDLIM5, SACK1D, USP22, MBD4, SIVA1, CHMP2A, DPM1, OGA, TRIM38, MAP4K4, MRPL14, HDGF, MIMS2, KRAS, DCTN6, UQCRB, FBXO5, HNRNPF, DRAM1, P3H1, SNU13, SRI, CALD1, NRBP1, ZBTB38, RPL39L, FAM177A1, MZT2B, KDM5B, ATXN10, FST, SELENOM, NEXN, PPP1R7, WDR83OS, ARPC3, MANF, FH, EIF2AK2, LASP1, PSMD7, RBMS1, H1-2, PSMA3, MGST3, SSR3, HSD17B2, H2AJ, COL6A2, NR3C1, COTL1, AURKA, EID1, DDX17, EVI5, PLP2, GNAS, FBL, ANLN, GCLM, RAB3B, NUCB1, RBP1, SFPQ, DEDD2, PSME2, CACYBP, TAX1BP1, NECTIN2, HADHB, COA6, SPARC, TYMP, EDEM3, GNPDA1, RPL28, TPX2, GRN, TAPBP, CDC42EP3, RBM4, POSTN, MAPKAPK2, MARVELD1, LSM7, ZYX, CIBAR1, TSFM, HMOX1, DAB2, ITGA2, MAGOHB, GARS1, PACS1, ELP2, RRAGA, EEA1, SRSF7, DSTN, PPIF, FBLIM1, BCL2L12, MRPL27, C1GALT1C1, RAB7A, PSMB5, PARPBP, HSPA5, MIA3, E2F1, PARP1, GRHPR, ATP6V1G1, COL8A1, HSPD1, RACK1, HTRA1, KLF6, LUM, KIF23, DBI, ZKSCAN1, ASPM, CDT1, MIB2, GRPEL1, EFEMP2, PSMC1, CENPH, TRIP13, CSF3, HLA-C, PRKDC, AP2M1, CHCHD2, ODC1, BEX3, SAC3D1, ATP1B1, PHF20L1, SUCLG1, MORF4L2, SGO2, LENG8, ABCA1, TRAPPC4, DNMT1, OSGIN1, EIF4A1, PCNA, PTP4A2, TPM4, NBN, PPIC, HPF1, ESF1, BRI3, RPL31, RNF145, ATRX, LRPAP1, RAB10, FAP, RPLP1, MDH2, SLU7, SEC23A, MLF2, PSD3, CD320, H4C8, SERP1, JPT1, RTL8C, TCEAL3, MAPK1IP1L, BUD31, MYL9, KANK2, EMILIN1, METRNL, HSP90AA1, COLGALT1, UBL3, HSPB1, NUSAP1, BDNF, SHC1, PIP4P1, PLAUR, DIAPH3, PHGDH, UBTF, LOXL2, PSMA2, RND3, RPS8, G0S2, PMAIP1, PSMC2, SSR2, MRPS18C, PPP1R10, TMED7, DPP7, CSNK2A1, H2AZ2, H4C3, NAP1L4, CDC6, RNMT, ATF4, MACF1, HEXB, WNK1, COMT, NEK7, KIF5B, TMCO1, DNAJB9, NME1, BCAT1, SPON2, CCND1, NDUFB11, CEBPD, BAMBI, FBXW5, NUDT1, EIF4E2, AKR1B1, EIF3I, MLEC, DDX24, TFDP1, PIGT, EHD1, GLT8D1, CENPK, TAOK1, SERPINE1, PSMD14, NAMPT, ASPH, ASF1B, RPS27L, ADARB1, MTDH, GRB2, POMP, PIM3, OSBPL8, ECHS1, COX8A, ARFGAP1, ORAI2, PTP4A1, PGRMC2, SLC3A2, CENPV, CENPE, MTPN, UBA1, RAB13, IL1B, EIF5, SOD1, RAB1A, SEPTIN11, COL6A3, PAPSS1, ARCN1, CTSA, UBE2R2, BUB1, LMCD1, ATP5MC3, AKR1C1, LRRFIP1, CDKN1C, TMF1, HMGN2, HSP90AB1, RCN3, CDC42SE1, GOLGB1, ECHDC1, KPNA3, PIH1D1, GAPDH, PAPSS2, KDELR2, PA2G4, PDIA5, TFG, CTSC, JCAD, ECT2, DNAJA1, DCAF13, SPHK1, NCOA4, PSMB1, TOP2A, CCDC25, MAFG, DLGAP5, TMX4, CCT7, CLMP, BRIX1, EXOSC7, PLSCR1, ANP32B, SH3PXD2A, MFSD2A, DLC1, DHPS, TGFBR1, TMEM98, HIF1A, ANKRD11, KLHL5, CIP2A, AP1G1, BRD2, PRDX3, PSMB7, GINM1, ARID5B, MDM2, RHOU, EEF1E1, AP2S1, SIRPA, NOSIP, TUBG1, HJURP, ALDH2, NFE2L1, VIM, GADD45G, FAM167A, RTCB, BIRC5, EMC3, SMARCA1, SGK1, G3BP1, MYL12A, MICAL2, PLEKHO1, RAB34, ZNHIT1, ERP29, FSTL3, FERMT2, S100A11, MMP14, BDH2, FYN, MXD3, GYPC, C14orf119, S100A16, GDF15, EXT1, IFIT3, PAFAH1B2, B2M, PSMD4, PAICS, NDUFC2, CDC50A, TMED9, TUBA1C, RBX1, SLC43A3, IFI6, MAP3K20, ENDOG, FKBP11, DBF4, MCM10, CHD4, SLC44A1, C1orf56, NDUFS2, PTGR1, PTPRS, TOR1AIP2, KRCC1, PHLDA2, MYO1C, ITGB1, SYF2, CALM1, TIMM17A, TMEM219, GSN, PSIP1, NQO1, PPIB, LSM4, TOPBP1, TNFAIP6, BASP1, YKT6, NAV1, RBM8A, DNAJC9, SLIRP, MRPL22, TTK, MKRN1, HMGB3, BLOC1S4, CDC25B, MYDGF, TCP1, DTL, ATP2B4, EIF4A2, CCDC85B, EIF2AK4, CDC20, MRPL40, ARHGEF12, CFLAR, PHLDA1, HDAC2, ANXA7, G3BP2, IFT25, PHACTR2, MAP1B, DNAJB6, PEDS1, PLAU, BTF3, EEF2, BTG1, PPP1R15A, LIMA1, KNL1, CDH2, CANX, EIF4EBP2, COMMD4, KIF22, AMOTL1, SPAG5, KIF3B, ERGIC3, NDUFS7, SUGP2, COPS2, FADS1, TM4SF1, NME4, MLXIP, TSPO, NCAPD3, METTL9, URI1, ATP5F1D, EIF3A, TXNDC12, SELENON, VPS4B, RAB2A, UBC, ENC1, GNB1, ATP5F1A, MSN, CRTAP, CRISPLD2, IRF2BP2, MPST, RNF213, COX6A1, KPNB1, AKAP9, LSM3, PCBP1, C1orf52, CYCS, DCBLD2, NT5E, IGFBP7, CPNE7, KIF18A, NNMT, SKIL, NANS, FOXP1, TMBIM1, DEGS1, CCNL2, GSPT1, EIF4G2, TUBB, MGMT, MACROH2A1, EPRS1, JUN, EMP3, ARPC5, FNDC3B, H1-10, HNRNPK, CDK1, RTF1, PHLDB1, NUF2, IGFBP5, ARHGAP5, UQCRFS1, DYNLL1, EIF5A, HNRNPM, IFITM3, GTF2B, SEC62, SYNPO2, CLSPN, VPS35, SQSTM1, CUX1, RPL3, FXYD5, DAP, VAT1, TPRKB, HNRNPUL1, ATP6V1F, FKBP10, LRP1, QPRT, LGALS1, MANBAL, HAPLN1, MRPS7, C5orf24, PKM, CHD2, HSP90B1, CLPP, CFL1, SMARCA4, DDX39A, QSOX1, TXNRD1, OSER1, ZMIZ2, RTRAF, SLC39A7, GOLIM4, LMNA, ESCO2, CDCA4, PPME1, MMP2, SAMM50, H3-3A, COL12A1, ARL6IP5, NDUFA10, ICMT, EIF4A3, NDUFA12, NOP56, LTBP1, C1S, RAD51AP1, PRRC2C, HCFC1R1, SLC25A37, TLN1, MZT2A, SRP19, PLK2, VAMP2, INHBA, TUBB2A, RPS11, CDV3, PIN1, SPC24, HSD17B10, CKS1B, RPL41, VDAC2, DKK3, MPZL1, CRIM1, PCYOX1, FUCA2, RAB21, ATP1B3, HPRT1, RAMP1, VASP, RBMX, STMN1, SRRM1, KPNA2, BLOC1S2, RDH11, PEA15, AEN, PRMT1, UBE2E3, PRIM2, NFIL3, ETFA, FHL2, KIF14, PYCR1, TMEM245, RAD23A, ARL4C, JUNB, PFDN4, EMC9, LDHA, ARHGAP11A, LMO4, P4HA2, CD151, LSM5, PET100, GTSE1, CSGALNACT1, PCOLCE, LIMD2, NIT2, SPOCD1, MINDY2, ADAMTS1, CYP1B1, ACSL4, NDUFB5, ZFYVE1, TIMP3, RNF114, EIF3E, ANTXR1, FRMD6, ARHGAP1, IKBIP, CHAF1A, XYLT1, NDUFA5, NT5DC2, CD44, SLC25A3, C11orf96, FBXO32, IER3, TFPI2, CHEK1, HACD1, SNRPC, SCD, HNRNPH3, RECQL, B4GALT1, FCGRT, CCT6A, FAM89B, MASTL, TXNDC9, BTG3, BARD1, CCDC88A, PDZRN3, AHSA1, FABP5, HEBP2, TIMM10, RAB32, SPG7, EPAS1, CYSTM1, H3-3B, IFRD1, ABCC3, S100A4, NFKBIB, COL1A2, STAT2, C12orf75, PCDH10, CAV2, PDHB, GLTP, MAGED1, SLC7A11, PPP1R14B, FURIN, GANAB, CTDNEP1, CSDE1, RPA3, EIF6, PNRC2, WIPI2, PLK1, CARHSP1, OGFRL1, ACTB, SERPINB2, TPM1, UBE2B, MCM4, IDH2, LAPTM4A, CLSTN1, WDR1, GLIPR1, PTPN11, SCAND1, REXO2, CLIC3, LRP10, CMIP, TDP2, ATP6V0E1, VRK1, RNF24, RAB14, COX7B, VCP, SLC16A3, PUF60, CAMSAP2, FKBP14, LIMS1, FDCSP, GALNT1, PRR11, HSPB6, PALLD, ZFR, ARL1, TNFRSF10B, BMS1, ARMCX3, AK3, ARL6IP6, CNN3, H2AZ1, MMADHC, BNIP3L, BHLHE40, REEP4, CDCA5, TM9SF2, POP7, DCBLD1, ITM2B, CXCL1, RFLNB, PCMT1, MRPL47, NCAPG2, CCNB1, SLC25A5, SEC11A, S100A10, PAWR, PKD1, S100A6, ST3GAL1, THYN1, MELK, BUB1B, TENT5A, EHD2, COL4A1, UHRF1, KCNG1, EIF1B, RIOK3, MICA, STC2, ALYREF, YWHAQ, COPS6, TROAP, DCTN2, BRCA1, ACAT2, YDJC, PHLDA3, HMG20B, PSMC4, BLVRB, IRF2BPL, CCL20, RCAN1, PSMD2, MCM7, COL4A2, ACTR2, IRF7, NXF1, JUND, AXL, MRPS34, N4BP2L2, TXNDC15, CIB1, CEP350, MYO10, MCM5, PDHA1, DYNC2I2, FAM114A1, ARF5, DSE, NBAS, MAST2, FTL, MMS22L, SRPX2, TRAM2, DUT, GNL3, SMOX, HNRNPA1, CIT, LMAN2, SPDL1, TWF2, RFC3, CAP1, TCAF1, IFI16, KLHL42, ACLY, CDK2AP1, DUSP1, RSRP1, GGA1, TMEM184B, HSD11B1, UTP11, CLEC11A, YIPF3, EMC7, CTBP1, TAGLN2, SPART, ID2, COX5B, ANP32E, RPS2, HMGB2, IL1R1, NDUFAB1, NABP1, DNAJC25, TMEM50A, FKBP3, HMGA1, SIPA1L1, HOOK2, DDOST, TXN, ACTG1, PGM2L1, AKAP17A, COX19, WASF2, IRF1, PSMB8, MARCKS, CEMIP, NDUFS4, MSH6, HNRNPU, KLF10, TIMP2, TSC22D1, TALDO1, AHNAK, ESD, IGF1R, ITGA11, TRIM56, BAX, TRMT112, IL6ST, GUK1, CLTC, CALM2, HES4, SNRPB2, NUDT5, GPSM2, FADS2, MTG2, CSE1L, GOPC, COXFA4L2, CMTM6, MYL12B, UBE2S, NRP2, NIBAN2, GON4L, EIF4EBP1, NECTIN3, DHX29, ENAH, MAN1A2, HEG1, SCRN1, KIFC1, DCN, SSBP1, NAA20, DNAJC10, EZR, NCAPG, ARPC5L, PTPN12, SH3GLB1, MGST1, SEC61B, ABHD5, SF3B5, UBALD2, FOXM1, PNISR, BDKRB1, PABPC1, CXCL3, KIF4A, DERL1, HLA-B, ATP6AP2, SRSF3, SPAG7, ACADVL, CNBP, SYPL1, SERPINH1, RNASEH2A, PTTG1IP, KPNA6, PSMD13, CBX3, ZFAND2A, NDUFB4, INSIG1, DDX5, TMEM132A, PTK7, ADRM1, KLF9, VCL, SERINC1, SARAF, CHID1, SUPT16H, RAB31, PPIH, TGFB1I1, CCT5, DNAJC7, SFT2D1, SERPINB6, COX6C, PTX3, PTGER2, PMEPA1, KIF2C, RBM5, HNRNPH1, SIL1, PKMYT1, SDF2, CENPF, SURF4, ATP6V1D, ATP6V1B2, NUP37, GSTM3, ZC3H15, HNRNPD, COL6A1, PRSS12, SLC39A14, DIXDC1, SEPTIN7, TAGLN, PEBP1, FAAP20, CLIC1, AGRN, CBX1, PSMD8, LRRC17, COA1, CHD3, COPB1, GNL2, UAP1, HUWE1, RAI14, PSMC5, COXFA4, SH3KBP1, KRT19, GSTO1, SNRPE, ATP5PD, ARLN, CDK5RAP2, SLC25A4, ORMDL2, RFC2, IL32, NDUFA8, GPX1, ILK, TBX3, ORMDL1, SELENOS, CMPK1, SDF4, YWHAH, H2AX, B4GALT5, MRPL3, KRT18, ADAM19, SLC20A1, AP3D1, ZCCHC17, ITGA1, DDX1, DECR1, ROCK1, LSM2, SLC2A1, DNAJC15, HSPA8, EIF1, PDIA6, STAT1, RB1CC1, ERP44, CXCL6, MME, GINS2, PPP1R9B, FGF2, CDCA8, RANBP1, KIF11, FN1, MFF, PSRC1, GOLGA3, TUSC3, CST3, NPM1, SLC1A5, MRPL28, NDFIP2, QKI, CMC2, AREG, PLXNB2, PSMA1, DPP4, ATP2A2, MMD, ANGPTL4, TMA7, SCLT1, WTAP, ZBTB17, CCDC71L, RABAC1, HIPK2, DEPDC1, KGD4, HAND2, CHI3L1, ORC6, AKR7A2, SSR4, ACAA2, XRCC5, ETFB, SNRPD1, WNT5A, POC1A, PGP, GGH, CCT4, UBE2K, TMEM205, FOSB, LMNB2, AKAP8L, SETD5, ADIPOR1, TRIAP1, ALDOA, OST4, GNA12, RRS1, FTH1, DDR2, HDLBP, ARL3, PFN1, SERBP1, OSMR, GABARAPL1, CXCL5, FBXO28, IRS2, SHCBP1, EIF3D, COPZ1, CENPQ, CDC45, GEM, PSMB6, BICC1, PLIN2, FDPS, TXNL1, SNRPD3, DDIT3, DNAJC8, GAS1, UBE2V2, CTSB, YPEL5, LGALS3, TCF19, C1orf122, C1R, TUBB4B, MT2A, PTGS2, GLS, ERLEC1, CENPM, CAV1, MRPL13, TMEM38B, PHC2, SERTAD1, AK6, DNAJB2, VMO1, DDIT4, MTX1, SKA2, SNRPA1, TMEM123, NETO2, PPM1G, EIF4B, CFAP20, MDH1, YAP1, LMNB1, CCNL1, SNRPG, WBP11, KNSTRN, GET3, PRPF31, OCIAD1, PTPRF, HARS1, XRCC6, PPP3CA, EIF1AX, ACTN4, SRSF5, RPN2, ERGIC1, ANXA1, TUBA1B, WSB1, ALG2, TTYH3, ECI2, MRPL51, RSU1, RPLP0, CDH11, RPS6KA2, MAZ, HTRA3, ARHGDIA, HP1BP3, FOXD1, GALNT2, ELL2, GNAQ, KDELR3, NDUFA13, BEX4, SELENOW, CKLF, CALM3, PRDX2, CSNK1E, CALU, RAMAC, LRRC75A, VPS28, HAT1, MYBL2, ZMAT3, COL1A1, PRDX5, SMC1A, P4HA1, ARF1, FAM120A, MMP24OS, FKBP4, PLOD2, YBX3, TLE5, LPIN2, PCF11, MRPS21, USP16, CD59, NID1, PDLIM2, VAPA, HSPA1B, VDAC1, PABPN1, NUCB2, TAF7, PCBP2, MORF4L1, SDCBP, CKS2, LEPROTL1, TMED3, EEF1A1, PLD3, TFRC, NUCLEOLIN, TMEM158, CCDC34, RALBP1, ATP13A3, SEC22B, COPZ2, ZC3H11A, ANGPTL2, BST2, BCAS2, TGFBR2, SLC25A6, TRAM1, CDCA2, MRPS23, SEC11C, CBX6, MCTS1, BMPR2, PRPF40A, SRP14, SPC25, PTGES3, COL3A1, MZT1, IFT43, SMC2, FBLN1, VBP1, SBDS, XBP1, FHL3, PSMD1, USP34, HLA-E, CDKN2D, TAF10, SGO1, SULF1, CTNNAL1, RAD21, CCN2, SH3BGRL3, PRDX4, GGCT, CCT8, NDUFB6, DDX39B, UACA, BCL2A1, TCEAL4, CNN1, SERPINE2, HOXC8, RPL26L1, LRR1, RNPS1, RBBP6, RRAD, RBM39, SEZ6L2, PTTG1, BAG3, APRT, GLRX5, EPSTI1, SRPK2, TSPYL2, ISCU, UPP1, DYNC1I2, NARS1, ANXA6, WDR76, MED10, ANTXR2, RPS9, PDLIM7, CALR, RPL12, YIF1A, PPA1, NEK2, RAB5IF, NFKB2, GPX8, BUD23, TCEA1, RAN, CHP1, ECH1, FSCN1, PSMA4, SSH1, FANCI, PSMC6, BBX, YIPF5, THBS1, IPO5, TPST1, COMMD1, FIBP, EGR1, PISD

Column: Data_Sheet_3.xlsx-hAMSCs-Gene_name
Genes (1955): NECTIN3, ACAA2, YWHAB, PNISR, ITM2B, TDP2, UBTF, WTAP, TXNIP, SPC24, TK1, PAPPA, SEC11A, CHAF1A, SELENOS, ENO2, SNRPF, EXOSC9, IFITM2, TIPRL, ZNHIT1, TMX4, MT-ND5, MRPS21, ANTXR2, TXNDC9, TFG, CLDN11, PMAIP1, PEPD, RPL35, IRS2, CDH11, TCEA1, MBD4, COL8A1, RAB7A, ZCCHC17, PRRX1, TTC14, EEF1E1, GMNN, FXYD5, CHMP2A, KLHL42, RBM39, TPM1, ZP3, TMBIM1, TRIM44, SEZ6L2, MRC2, UQCRC2, MT-ND2, CD44, TAPBP, FKBP14, ZNF358, ARL1, ALKBH5, AXL, ANP32E, SCD, PRR11, PLK1, EDF1, SKP1, PPIH, SAP18, NR1D1, TCF19, SEC11C, ARFGAP1, SCP2, FAM167A, DTL, GUSB, THYN1, TROAP, TXNRD1, COXFA4L2, NDC80, RCN2, TMF1, TMBIM6, ZFP36L1, PABPN1, CDC123, ITGA5, AKAP8L, CFL1, COX5B, ST3GAL1, YDJC, VPS28, PRNP, SEC61B, TMEM132A, CANX, KXD1, FABP5, COX19, USP1, DDT, MSRB2, SHC1, ESF1, VPS25, ARHGAP1, H1-3, PSMB6, ROCK1, EWSR1, PRDX5, PTTG1, SPHK1, IER5, KIF23, GLTP, WWC2, RRAD, JTB, TMED3, CRISPLD2, SPARC, ATP5F1A, CCL20, PCYOX1, COMMD4, PDGFRA, PSMD6, EIF3D, EIF4G2, EIF4A1, PFN1, AHCYL1, DNAJC9, SLC44A1, RTCB, NABP1, TENT5A, TCOF1, HLA-C, EIF3K, DDIT4, MLXIP, MTDH, SF3B5, MTG2, EZH2, CDCA3, SLC16A3, CSRP1, PON2, CUX1, KDELR3, CDC6, TMED10, PALLD, TWF2, PIN1, RBMS1, STAU1, NDUFB11, LMNA, IL1R1, ZWINT, FAM177A1, COL1A1, CAP1, LRRC17, H3-3A, CALD1, TACC3, PPP1R9B, MMD, NARS1, KIF11, VCL, XBP1, PGRMC2, SCAND1, KPNA3, SYF2, ECT2, HPRT1, MAPKAPK2, PDZRN3, ORMDL2, CYC1, DCTPP1, CBX5, FH, PTGR1, CACYBP, CTHRC1, DNAJC7, ERP44, KPNA2, QKI, UBE2L3, ISG15, PSMB5, NKTR, PRC1, DCAF13, EIF1, HLA-A, URI1, DYNLT1, RIF1, PSMD8, SERINC1, FKBP7, ATRX, NDUFA12, RPS19, ACTA2, CTSB, CBX3, PHLDA3, DUSP1, KDM5B, ACTN4, HMGB3, MME, SDF4, PTPN14, XYLT1, CD59, LMO7, TLNRD1, CAPZA1, OLFML3, HM13, SPDL1, EIF5, PTPN12, NDUFS8, ZBTB38, MT-ND3, NANS, EMP3, CAVIN1, MCM10, FOXP1, SSB, COPZ2, PCNA, COPS6, CHID1, PLEKHO1, BUB3, TOP2A, FDCSP, TMEM245, EPRS1, TENT4A, NQO1, TNFRSF21, LMNB2, SULF1, EIF1AY, TUFM, PTGER2, CCN1, LSM2, NDUFV2, RPL12, JPT1, CLEC11A, EMP2, RHOU, COL6A2, CD320, OCIAD1, TUBA1A, DSE, VBP1, PTPN11, PSENEN, GSN, B2M, EEF2, NDUFA5, HSP90AA1, ADM, RNF145, ABCA1, SAMM50, PRDX2, TRMT112, ASPH, SERPINH1, MANBAL, RHOQ, MRPS18C, CFAP20, STC1, ALYREF, QSOX1, TCEAL3, NIT2, TGIF1, FHL3, NCAPD3, PPME1, PSIP1, HSPE1, MAST2, CNBP, TFPI2, TPM2, SET, CDC45, GOLGA2, ITGA11, TUBA1B, GALNT1, ITGA1, CENPN, SIRPA, CMPK1, PAFAH1B2, ITGAV, CHEK1, TM9SF3, ANXA1, DAAM1, NT5DC2, SRP72, FSCN1, EIF4A3, MAN2A1, ATP5F1C, APLP2, MAGED1, GSPT1, IGFBP5, AKR1C1, PIH1D1, KNSTRN, PA2G4, TSPYL2, G0S2, ATP6V0D1, E2F1, MICAL2, EIF3G, ACAT2, ERLEC1, SAR1B, ABL2, VDAC3, BRI3, TPI1, RSRP1, RPL41, POLD3, TCAF1, PLAUR, RFC3, DAP, MMADHC, DCTN3, ERH, BIRC5, MRPL51, RPS8, UBB, CRTAP, CDV3, YWHAH, CAV1, MAGOH, RBM3, CENPU, IL6ST, TSC22D1, RIOK3, CDCA5, CDK1, GRB2, UFL1, UBE2S, SMARCA1, GANAB, FBXO5, KANK2, EHD2, KIF5B, ALDH2, CLSTN1, DEGS1, CEP350, UPP1, CDT1, HSD17B2, RB1CC1, SYPL1, RBM4, RNF213, COL4A1, SLC2A1, LTBP1, MT-ND6, CLPP, RACGAP1, PHC2, BTG3, C1orf56, H3-3B, DDAH1, CCT8, IFI6, ADAR, TEAD1, BZW1, CDKN3, PLD3, HAS2, KDM4B, CLTA, PLOD2, CCT4, MZT2B, FUCA2, ANGPTL2, GJA1, HMOX1, PFDN2, FNDC3B, CD248, HEBP2, AHSA1, MND1, HSP90B1, PSMB3, DNAJB2, GRPEL1, ZFAND2A, DDX39A, GGA1, KRAS, DKK1, PSMC1, RPS27L, ARHGEF12, LMO4, LRRC75A, TUSC3, CENPH, PDLIM5, NXF1, DDX24, NUDC, PTP4A2, DDX39B, PCBP1, USP34, MORF4L1, SPOCK1, CDC25B, VGLL3, MRPL40, GPAA1, MAN1A2, PWP1, TUBB4B, TNFAIP8, SH3PXD2A, TMED9, ESD, PHLDA2, ANXA5, PTK7, PSMC3, POLD2, SLC3A2, DUT, ATXN10, LDHB, PSME1, NME1, DBI, ZMYM2, VPS35, SGO1, CDC42BPB, MPG, CTNNAL1, TCEAL4, EFEMP2, MRPL13, TNFRSF12A, ORMDL1, FRMD6, BUD31, MCM7, EMC2, CDK2AP1, CXCL1, FCGRT, PHIP, COX6C, GNG11, SIPA1L1, GOLGA3, PHB2, CDK4, CRIM1, SOX4, BSG, RBM8A, THBS1, ACADVL, GADD45GIP1, GADD45A, BASP1, NFIL3, RBM5, CTSL, MELK, LAP3, UBE2B, CDCA2, HNRNPAB, TOP1, WIPI2, BLVRB, RWDD1, DST, CDC20, ERP29, EIF2AK4, PSMC5, MDH1, IL11, HIPK2, PHF19, SSR3, PSMB7, NAE1, LRPAP1, YTHDF2, CBX6, FEN1, RBM42, RNMT, NECTIN2, ALG2, UBE2C, GLRX5, SEC22B, VRK1, ANXA2, HNRNPH1, PSMA1, YIPF5, TMEM158, VIM, GPSM2, MYL12B, REEP5, P4HA2, YIPF3, PNRC2, FGF7, GAS6, UTP11, NDUFS4, P4HA1, ATP5MC2, HTRA1, LARP1, UQCRFS1, LTA4H, GNA11, RPL31, BLOC1S4, CLIC1, PFDN4, TMEM50A, CCT7, CDCA4, PAK2, CENPF, GLG1, H2AX, BDKRB1, GCLM, RCN3, CYB5R3, OSER1, ACSL4, TRAPPC4, SETD5, SRPX2, SH3PXD2B, TFDP1, YBX3, IER2, VPS4B, LSM5, UBA1, PKMYT1, BANF1, CCNA2, RBM17, KDELR1, RPLP1, HJURP, MYL12A, ARL6IP5, ECHS1, NFE2L1, COA1, SDCBP, SNRPE, AKR1B1, UCHL1, RPS6KA2, MIMS2, SMOX, DDX5, MARVELD1, STMN1, RAB32, CALM3, TCP1, QPRT, S100A13, TUBB6, FHL2, PRRC2C, LUM, PPIA, DNAJB9, BMPR2, CSDE1, RTRAF, TAOK1, H2AZ1, EBNA1BP2, GPX1, ARL3, NDUFA9, CENPQ, MT-CO3, ADAM19, EXOSC8, JUND, MGMT, UHRF1, PRDX4, TBX3, RNF24, HELLS, PCLAF, IRF1, ARPC3, PGM2L1, DNMT1, DYNC1H1, FDFT1, NUCB2, DPM1, TYMP, BNIP3, SEPTIN6, DLGAP5, GREM1, FLNA, RFC2, SAT1, COMT, AREG, SMC4, MAP1B, SRI, IER3, GNAQ, AMIGO2, IL32, CNN3, CALM2, LDLR, HNRNPD, IL33, AP3D1, PRSS12, TWSG1, IL6, GDF15, CLIC3, SQSTM1, FADS1, ATP2B4, PPP1R12A, MED10, PTX3, CCL2, C1GALT1C1, PLSCR1, ID1, RACK1, PMEPA1, SRRM1, GOLIM4, TTK, ARPC5L, HNRNPA1, MRPL47, SEMA5A, ATP6V1G1, H2AC6, PUF60, COMMD3, GLT8D1, CYP1B1, NAP1L4, RAB21, ACLY, LOX, CDKN1A, YWHAQ, MRPL36, BPGM, NEK7, HSPB6, IFI27, BUD23, CSGALNACT1, CCT6A, BCL2L12, HSPA1A, C11orf96, SERBP1, LAPTM4A, APRT, RRS1, ASF1B, DCBLD1, CTNNA1, PPP1CB, TOR1AIP2, EHD1, PHGDH, EIF4EBP1, GUK1, PLIN3, NDFIP2, SGO2, SNRPG, EIF2AK2, MYL6, PSMB2, PTPRF, FBLIM1, LPIN2, RPA3, NUCKS1, SPAG5, KIF20A, CHCHD2, SNRPD1, NADK2, SLC25A6, DNAJA1, CFLAR, NCAPG2, MASTL, MFSD2A, PTMS, MORF4L2, PSMA7, SRP54, TMEM123, TGOLN2, COL6A1, HIF1A, MT-CO1, KIF22, IGFBP7, HSPA1B, TMEM160, TYMS, SLC43A3, BRD2, H1-2, KLF10, ETFB, KIF20B, GXYLT2, HSPA8, WIPI1, DNAJC8, CDC42SE1, MPST, MRPL27, PITX1, NUSAP1, NFKB2, CIRBP, DYNLL1, NDUFB6, SNRPA1, RAB13, RTF1, IL1B, HSD17B10, RABAC1, DNAJC15, RHOB, MDM2, HMGB2, CNN2, TBL1XR1, CIBAR1, RAB2A, RHOBTB3, SMS, ZBTB17, SPATS2L, TXNDC15, DDOST, ATP5F1D, MCTS1, PLAT, ATP5MC3, PPIB, POU2F2, KLHL5, HNRNPH3, CCND1, SCRN1, POC1A, RAD51AP1, RSU1, C1orf52, UAP1, CTSC, RBX1, IKBIP, SRP19, NDUFS3, RNF26, CTTN, RBBP6, EPC1, CSRP2, SEC23A, PRDX6, ZZZ3, DCBLD2, CDC42EP3, MINDY2, MLLT11, HNRNPUL1, TPST1, ATP5IF1, GTSE1, NBPF19, ARPC5, HLA-E, EGR1, ZFHX3, MT-ND4L, DPP4, TUBG1, PIMREG, NPM1, LIMS1, DERL1, C14orf119, LPP, BCAT1, SLC2A4RG, PRMT1, GAPDH, GMPS, ZMAT3, WASF2, FAM111A, MCM6, NFIC, RPN2, ARL6IP6, COL1A2, AKAP9, MRPL22, CAVIN3, RRAGA, PAM, KIF4A, MZT2A, COPS2, PTGES3, FBL, PLOD1, SEPTIN11, AK6, RRM1, CCNI, SH3BGRL, H4C8, ATRAID, HMGB1, GPRC5C, MRPL14, F3, HSD11B1, KRT8, CCT3, MCM3, DERL2, MXD3, RNPS1, MESD, GSTP1, UBE2V2, PDLIM7, OSMR, DHX29, PAPSS1, IGFBP4, STAT2, NMB, DAD1, CDKN1C, RPL4, DCTN6, CHMP5, MKLN1, FOXM1, DDR2, TPT1, TRIM38, NFKBIA, CSF3, PTPRS, CDH2, GOPC, METRNL, HSPA2, NDUFS7, MAFG, MIS18BP1, TPX2, HSP90AB1, EMC3, PNRC1, FAM89B, RFC4, DNAJC1, YPEL5, MICA, CCDC85B, JUNB, COL3A1, TGM2, ACTG1, EXOSC7, SLBP, DNAJC19, ODC1, CXCL5, CXCL8, DDX1, TPM4, SH3GLB1, IRF2BPL, MSN, FOSL2, ATP6V1B2, STAT1, GPX8, YIF1A, SRPK2, HMG20B, DKK3, SIL1, PTP4A1, SAC3D1, PHLDA1, AGTRAP, LY6E, IRF7, CKAP5, AEN, SRPX, KTN1, NASP, HSPD1, VKORC1, IFIT1, ARL6IP1, UBE2T, GINM1, STOM, TMEM98, METTL9, FAAP20, RRAS, PHLDB1, SLC20A1, HEXB, DBF4, LENG8, BMS1, DEK, OSTC, AURKA, PRPF40A, PDPN, MGST1, DCTN2, NCAPG, PRDX1, GON4L, LOXL2, COLGALT1, PSMD14, C21orf58, RAC1, TIMP1, HNRNPU, FST, POSTN, LIMD2, AP2M1, SERPINB2, EIF6, BUB1B, CCDC71L, POLR2J3, SPC25, RNASEH2A, AP2S1, CTDNEP1, ZFR, COX6A1, FKBP4, ARLN, HNRNPF, RAD23A, RPS11, CCNB2, S100A11, TXN, MEA1, EID1, LIMA1, SMC1A, HES4, TUBA1C, KDELR2, KHDRBS1, NCAPD2, EIF2AK1, FBXW5, TIMM10, IFI16, GGCT, PSRC1, NME4, CIB1, EZR, MRPS23, PSMB1, CKAP4, GALNT2, TAX1BP1, PFKFB4, ATP5PD, CST3, NOL7, CALR, CEBPB, EMC9, FSTL3, BHLHE40, BTF3, BLOC1S2, EDIL3, DAB2, YKT6, PSMC2, SPOCD1, RAB9A, RAI14, RAMAC, UBL5, ICMT, EEA1, SF1, MYL9, ARMCX3, SRP14, SACK1D, ZC3H15, ANKRD10, HSPA5, PPM1G, GPNMB, RSL1D1, ERGIC1, PCDH10, FN1, SRSF5, COL5A1, AAK1, LSM7, COL11A1, HNRNPK, HNRNPM, C1S, SHCBP1, GNL3, PDIA6, HAND2, DLC1, LAMC1, ATP6AP2, ABCC3, VAMP2, ATP5MF, PPIC, DHPS, LSM4, EIF3A, TNFRSF10B, BRCA1, GINS2, TMEM38B, TTC3, HYI, SELENOK, CKS1B, BST2, PDIA5, TRIM28, NDUFA13, PSD3, C6orf62, FKBP10, SPTBN1, ARPC2, SLC1A5, BTG1, POP7, ASPM, SIRAL2, NRBP1, CENPA, NOSIP, PGP, SLIRP, CLMP, UBE2R2, ZYX, MARCKS, ARHGAP5, PSMD13, HNRNPR, B4GALT5, TPRKB, CENPK, FADS2, TMED7, OGA, ATP6V1D, SLC39A14, CMTM6, DIAPH3, CDCP1, SPON2, SERPINE2, ERGIC3, TFRC, RAB3B, GNA12, BRCA2, CYCS, B4GALT1, CDC73, EIF3E, DHRS3, HPF1, S100A16, G3BP2, UBL3, GNL2, KIF14, VASP, OGFRL1, KLF6, IFIT3, FOSB, SLU7, ATP2B1, IGF1R, MDH2, FBLN1, TAF1D, CDK5RAP2, UBE2E3, TPM3, CBX1, MT-ND1, MGST3, DTYMK, CCT5, NDUFAB1, MAFF, RECQL, SERTAD1, HUWE1, PSMD2, TRIP13, SKIL, SH3KBP1, RAMP1, JCAD, MCM5, RALBP1, ASAP1, FBXO32, SNRPC, YWHAZ, GLS, HNRNPA2B1, SCLT1, ENC1, MAP1LC3B, ISCU, SMC3, OSGIN1, GADD45B, UACA, ATAD2, CCN2, ILF2, SBDS, INSIG1, MCM4, MMS22L, COMMD1, GALK1, PPP1R14B, GOLGA4, NDUFA8, WSB1, NUCLEOLIN, WDR83OS, NDUFB3, MRPL32, CKAP2L, MT2A, CCDC88A, DIXDC1, BAZ1B, BNIP3L, TSFM, MYO10, RTL8C, PTMA, RHEB, LMCD1, PAPSS2, LGALS3BP, FLNB, APBB2, SRM, CHI3L1, NDUFB5, PCBP2, CREB3L1, SUB1, UFD1, TUBB2A, MRPS7, GNB1, FANCI, RPLP0, MMP1, TXNDC12, PAWR, TNFAIP3, COPZ1, NAV1, SMIM14, XPO1, DSN1, COX8A, GTF2B, CD14, MMP24OS, ETFA, EIF4A2, RTN4, MAGOHB, RAB5IF, FOXN3, SKA2, CLTC, DDIT3, NOP56, DNAJB6, PSMB8, ZFYVE1, RAB6A, MKI67, FKBP2, HEXA, PSMD1, P3H4, BARD1, NFKBIB, PHF20L1, SNRPB, PACS1, RPS9, H2AJ, MOB4, SARAF, IFRD1, MPZL1, NDUFB8, ALDOA, SOD1, CENPV, WWTR1, PSMA3, SNRPD3, CSE1L, PLP2, NUPR1, BBC3, NUP37, EMC7, MAZ, CKLF, AURKB, PSMD7, C5orf24, TGFB1I1, IDH3G, JAK1, SFT2D1, HDLBP, PDLIM2, CSNK1E, SEC62, SLX9, PEBP1, SSBP1, PCF11, ECH1, REEP4, TAF10, ADAMTS1, CDCA8, TAGLN2, TRAM2, TLE5, ZKSCAN1, EMILIN1, PIGT, UBC, ECI2, SNX6, FKBP9, PIP4P1, ADIPOR1, AP1G1, ENDOG, TNFAIP6, HAPLN1, CYSTM1, TIMM17A, SDF2, VMP1, MIA3, TMEM219, COL5A2, KNL1, ARF5, FBXO22, TLN1, JUN, MRPS34, EPAS1, IFITM3, HNRNPDL, SMC2, ANTXR1, HMGN2, ANLN, TXNL1, RAB10, KCNG1, DPP7, MANF, ENO1, COPE, G3BP1, N4BP2L2, MMP2, TALDO1, GOLGA8B, LRP10, GGH, CD81, BICC1, SF3B6, RBP1, WDR76, PISD, SLC17A5, TMEM208, CHD4, TECR, SHISA5, CKAP2, FAP, PRDX3, RBBP8, S100A6, AK3, SYNPO2, ABHD5, DCN, EVI5, FKBP3, RDH11, PKM, POLR2H, BAG3, MT-ATP6, CCNB1, TOPBP1, PPIF, MSH6, ATP6V0B, NDUFS2, PSMC4, SPART, FGF2, SEPTIN9, PEA15, CLK1, COA3, BBX, RPL36AL, TMCO1, NTM, ADAMTS6, FSTL1, BDNF, CCT2, KIF3B, TMEM184B, NUDT22, ARHGDIA, CTNNB1, TIMP2, PBX1, DARS1, EEF1A1, RPL3, MT-CO2, FAM120A, GSTO1, RPS2, SLC25A5, SSH1, WLS, RPL39L, TMEM263, LMAN2, NID1, PBK, ORAI2, HDGF, TCEAL9, PPA1, AKAP12, TXNL4A, PRPF31, GRHPR, PHB1, PSME2, TUBB, RNF114, MSRB3, SGK1, ITGA2, CMC2, TYRP1, EIF1AX, HMGA2, PLXNB2, RAB1A, RPS4X, PPDPF, TARS1, NDUFA10, PCMT1, DENND10, RHBDD2, GOLM2, SNRPB2, B4GALT2, TAF7, IPO5, FYN, TMEM205, CBR1, HMGA1, GEM, C1orf122, HMMR, CARHSP1, GNAS, TM9SF2, CHD2, DSTN, SLC39A7, PEDS1, ECHDC1, NAA20, CHP1, AGRN, DDX17, S100A10, TMA7, LDHA, PPP1R15A, SNAPC1, ARHGAP11A, KRT18, ATP6V0E1, CXCL6, AHNAK, MEST, IFITM1, PET100, HDAC2, LGALS3, SMIM10L1, IGFBP3, HSPA9, PSMC6, OSBPL8, BAMBI, PABPC1, S100A4, NDN, SRSF7, CD63, GET3, PFKP, DEPDC1, VDAC1, HCFC1R1, ACTN1, CCDC34, LUZP1, POLR3K, GHITM, MIS18A, HERPUD1, VMO1, MRPS6, MTX1, NRP2, COPB1, CDC42, SUGP2, PTGES, GLRX, NEK2, NNMT, SPCS1, OST4, CEBPD, CAMSAP2, MXD4, SELENOM, MYBL2, CREB3L2, BEX4, PARP1, NIBAN2, CPNE7, CAPZB, ARF4, USP22, OTUD1, GABARAPL1, CEP55, CNN1, APPL1, YAP1, COPB2, NEXN, PSMA4, CMIP, GRINA, RAB34, ATG101, KGD4, ATP5MC1, KRT19, WNT5A, GRN, ORC6, VCP, CALM1, ATP5PO, P3H1, RPL22L1, LEPROT, SELENOW, PLIN2, FBN1, NUDT5, ADARB1, MLEC, MYH9, GADD45G, SSR4, DYNC1I2, ENAH, HTRA3, CHD3, EIF5A, VAT1, SUCLG1, BUB1, GYPC, MACROH2A1, SERPINE1, LRP1, MRPL28, PKD1, ARID5B, RAB31, GOLGB1, SLC7A11, BAX, PTN, RPL28, PARK7, NT5E, CENPE, CD99, TMSB10, TMEM59, HP1BP3, MT-ND4, PDHA1, SLC25A37, CIT, UBE2J1, TGFBI, ATP13A3, LTAP1, ATP5F1B, DHRS7, NR3C1, CKS2, DNAJC10, SERPINB6, HLA-B, COA6, PLAU, HOOK2, DNAJB11, NBAS, WDR1, ADAMTS5, MKRN1, FIBP, SSR2, SMIM3, ENY2, PSMD4, EDEM3, USP16, SUPT16H, PPP1R10, FURIN, IFT25, ADRM1, SPAG7, APEX1, CEMIP, VPS29, HACD1, FBXO28, LASP1, KIF18A, PXDN, SRSF3, IFT43, HAT1, FERMT2, NDUFC2, CCNL2, XRCC6, HOXC8, VDAC2, SLC38A2, PRKDC, CXCL2, NUDT1, CENPW, ANXA7, PCOLCE, ILK, RRM2, RNF181, SLFN5, LAYN, CSNK2A1, ITGB1, NUF2, EIF4E2, FKBP11, SFPQ, NETO2, PDIA3, PHKG1, GLRX3, SPCS2, KPNB1, DYNC2I2, MACF1, HNRNPA3, BCL2A1, UQCRB, IDH2, NDUFB4, NDUFS5, HARS1, COX7B, H4C3, ELL2, PRIM2, SPG7, ANKRD11, VCAN, GSTM3, ZC3H11A, CCDC25, ACTR3, WBP11, RPS12, EIF4EBP2, PTGS2, FTL, LUC7L3, CLSPN, EIF1B, TAGLN, CDC42EP2, DEDD2, BCAS2, ARCN1, PLEC, UBE2K, SH3BGRL3, PHACTR2, XRCC5, LRR1, CD151, H2AZ2, CTBP1, MSC, EIF4B, H1-1, RAN, DHFR, RFLNB, RNH1, TRIAP1, NCOA4, NBN, ARF1, MYDGF, ARL4C, SERP1, CENPM, NAMPT, MTPN, SPG21, M6PR, LSM3, MMP14, ATP1B1, YY1, IRF2BP2, SEC61A1, AKR7A2, HADHB, SLC25A3, ACTB, FOXD1, TIMP3, COL6A3, MYO1C, ATP6V1F, FDPS, TSC22D3, RARS1, PARPBP, LRRFIP1, TGFBR2, ANXA6, GLIPR1, MZT1, PLK2, SLC25A4, KRCC1, SNU13, PPP3CA, RCAN1, TGFBR1, PPP1R7, PSMC3IP, MRPL15, ID3, UBALD2, BDH2, HSPB1, POMP, COL12A1, MFF, MRPL3, KPNA6, TSPO, RAB14, CDC50A, RND3, MRPL16, LMNB1, KLF9, BCO2, PAICS, PSMA2, ADH5, REXO2, MAD2L1, NOTCH2, ANP32B, SRSF2, CXCL3, ANGPTL4, COXFA4, CREBRF, INHBA, SIVA1, DNAJC25, KIF2C, CAPNS1, MYOCD, FTH1, MAGED2, SELENON, C1QBP, HEG1, BEX3, TRAM1, VAPA, RBMS3, RAD21, EXT1, CAV2, PYCR1, GTF2I, TMPO, CCNL1, TEX30, COL4A2, AMOTL1, NSD2, SAT2, PDHB, MLF2, ATF3, MIB2, LEPROTL1, LGALS1, ATP2A2, SEPTIN7, ESCO2, KIFC1, FAM114A1, EIF5B, THY1, SMARCA4, GNPDA1, FOS, MAP4K4, EIF3I, TM4SF1, RPL26L1, RPSA, TTYH3, GAS1, ZMIZ2, FUS, H1-10, NUCB1, ELP2, SNRNP70, PSMA5, TRIM56, CYBA, PGK1, PTTG1IP, EPSTI1, TKT, MAPK1IP1L, SLC22A3, CTSA, RBMX, SURF4, STC2, DRAM1, C1R, COTL1, WNK1, SAE1, BRIX1, SSRP1, COXFA4L3, SOD2, CALU, DECR1, CCDC59, TMEM106C, PIM3, C12orf75, ACTR2, RANBP1, CDKN2D, ID2, ATP1B3, ATF4, CIP2A, MYADM, AKAP17A
